Paper: PMC8221158
Gene lists read by software from the paper's tables and supplementary files (Rummagene). Names were converted to human gene symbols, whatever the organism studied; row order is not kept.

Column: IENZ_36_1937618.nxml--Kinase
Caption: of five oncogenic kinases including ALK1, CDK-2/cyclin A1, DYRK3, GSK3 alpha, and NEK1 (inhibition%=3–25%) (**Table 5**)  Kinases inhibitory activity by compounds 9a, 16a,b,d and imatinib16aALK1AMPK (A1/B1/G1)ASK1Aurora ABLKBRAFCDK2/cyclin A1CK1 alpha 1DYRK3EGFREPHA1FLT1GRK1GSK3 alphaMSK1NEK1p38 alphaPDK1PRKG1SGK1
Genes (13): BLK, BRAF, DYRK3, EGFR, EPHA1, FLT1, GRK1, MAP3K5, NEK1, PDK1, PRKG1, RPS6KA5, SGK1
